Paper: PMC9310594
Source: Rummagene, which extracts columns of genes from supplementary tables. Genes are given as human symbols even where the study used another organism, and not in the table's order.

Column: HIS-80-847-s002.docx-1-ACVR1
Caption: K.M.V., and R.A.. Immunohistochemistry was routinely performed on formalin‐fixed paraffin‐embedded (FFPE) tissue sections (Table **S1**)  Table S1. Antibodies and conditions used for immunohistochemistry with the Ventana Benchmark Ultra IHC/ISH system. Table S2. List of the genes included in the RMH lymphoma panel (197 genes). Table S3. Primers used for Fluidigm or conventional PCR  Click here for additional data file
Genes (37): AKT1, AKT2, ALK, AMER1, APC, ARAF, ARID1A, ASXL1, ATM, ATRX, AURKA, B2M, BAP1, BCL2, BCOR, BIRC3, BRAF, BRCA1, BRCA2, BRIP1, BTG1, BTK, CALR, CARD11, CASP8, CBL, CCND1, CCND2, CCNE1, CCNE2, CD274, CD79B, CDH1, CDK12, CDK2, FGFR4, MPL

Column: HIS-80-847-s002.docx-1-CDKN2A
Genes (38): CDKN2B, CDKN2C, CEBPA, CHEK2, CIC, CKS1B, CREBBP, CRLF1, CSF3R, CTNNB1, CUX1, CXCR4, DAXX, DDR2, DDX3X, DICER1, DIS3, DNMT3A, DROSHA, EGFR, EP300, ERBB2, ERBB3, ESR1, ETNK1, ETV6, EZH2, F2R, FADD, FAT1, FBXW7, FGF10, FGFR1, FGFR2, FGFR3, MLH1, RET, TENT5C

Column: HIS-80-847-s002.docx-1-FOXO1
Genes (37): GATA1, GATA3, GNA11, GNAQ, GNAS, H3-3A, H3-3B, H3C14, H3C15, H3C2, H3C3, HRAS, ID3, IDH1, IDH2, IGF1R, IKZF1, IRF4, JAK1, JAK2, JAK3, KDR, KIT, KLF2, KMT2A, KMT2C, KMT2D, KRAS, MAP2K1, MAP2K4, MAP3K1, MCL1, MDM2, MDM4, MEF2B, MET, RB1

Column: HIS-80-847-s002.docx-1-MSH6
Genes (37): CDK6, MTOR, MYC, MYCL, MYCN, MYD88, NF1, NF2, NFE2, NOTCH1, NOTCH2, NPM1, NRAS, NSD1, PALB2, PAX5, PBRM1, PDCD1LG2, PDGFRA, PHOX2B, PIK3CA, PIK3CD, PIK3R1, PLCG2, PMS1, PMS2, POLE, POT1, PRKAR1A, PTCH1, PTCH2, PTEN, PTPN11, RAD21, RAD51C, RAD51D, RAF1

Column: HIS-80-847-s002.docx-1-RHOA
Genes (37): CDK4, FLT3, RICTOR, RNF43, ROS1, RUNX1, SETBP1, SETD2, SF3B1, SH2B3, SMAD2, SMAD3, SMAD4, SMARCA4, SMARCB1, SMARCE1, SMO, SOX2, SRSF2, STAG2, STAT3, STAT5B, SUFU, TCF3, TERT, TET2, TFE3, TG, TP53, TP63, TSC1, TSC2, U2AF1, VHL, WT1, YAP1, ZRSR2
